Paper: PMC11574242 (part 4 of 5)
Gene lists read by software from the paper's tables and supplementary files (Rummagene). Names were converted to human gene symbols, whatever the organism studied; row order is not kept.

Column: 41598_2024_70455_MOESM5_ESM.xlsx-dn_CRC_vs_HC-Unnamed_32
Genes (2253): ADAM7, TRPM3, KIF1B, EPS8, SPTB, COL11A1, NKAIN2, RAB15, EFCAB11, MYPN, GRIK4, PPP1R16A, LRP1B, CAPZA1, DMP1, PDP1, CCDC171, PLCE1, CNBD1, CLGN, UBR7, ZNF626, QRFPR, CASQ2, DAPP1, TOMM20L, AMFR, CHRNA7, MED6, RNF111, LDHAL6A, C4orf46, POMK, EPHA3, MAN1C1, BTBD7, TSBP1, EIF2S1, ATP6V0D2, MBOAT4, SLC25A31, HAUS1, ZBTB43, MOK, RPAIN, CFAP92, COL14A1, CADM2, PTPRD, RICTOR, MTOR, UBAC2, CNOT1, IL21, HIPK1, CNIH3, ADHFE1, SNX1, TM2D2, RBM46, GALC, NEB, SGPP1, FBXO33, ADAM2, GNPNAT1, PCDH9, NOCT, FZD9, CAPRIN1, TRIM2, GNA14, ZNF66, GEM, DCLK2, CCDC88C, RYR1, NT5E, CELA2A, PAM16, CBX1, NARF, C8orf34, PDGFC, LIN52, CDH1, NAP1L5, C21orf58, FGA, RAP1GDS1, SVOP, KCNB2, RANBP17, ARIH2, DENND2C, CCDC38, PCCA, TMEM132B, ETNPPL, CALM1, DOCK3, TAF1D, GPATCH2L, NGLY1, ERICH5, MPRIP, SEPTIN9, PPP2R5E, ASL, U2SURP, MAP2K5, CAMK2D, TMEM63C, PIGL, RPRD1A, MPZL1, GRHL2, DEGS2, PRORP, TRIM38, SLC9C1, CXXC4, SYNE1, PTPN14, FHIP1A, DNAJC30, DDX42, PRKD2, MRPS18C, SPIDR, HPSE2, PEBP4, TMEM67, SOS2, NUDT6, FIP1L1, LHFPL1, MTUS1, POMT2, TTC21B, STAU2, INSM2, TUT4, SOX17, FMO1, MEIOC, RBIS, SYT6, TTLL5, SYNE2, TECPR2, PPP1R36, CCSER1, ESCO2, NR1I2, PRKCE, PBK, JAK1, C4orf36, ADD3, USP54, TLL1, SCAI, PTGR2, HHIP, NSUN5, LAPTM4B, CCDC91, LAT2, BAZ2B, FARP2, ADAM21, GON7, CEP128, KCNK13, STIM1, SLC38A6, URGCP, MTERF3, PRDM14, TOX, TNPO3, MFSD8, TRIM61, PTDSS1, PIWIL2, TASP1, CDKN3, ENTPD5, TBC1D32, KLF12, NECAB1, KAZN, MOS, CLVS1, TBCK, PCDH7, GPR137C, SPEN, SLC35F4, SRSF5, TRMT10A, GYPE, PHYHIP, POLB, ADGRE3, JAZF1, ARID4A, ANKRD50, GSG1L, GPR65, SERPINA9, SCAPER, DNA2, HSD17B12, DDX60, MEPE, FLVCR2, SAR1B, GDI2, RGS21, ZNF462, GFRA2, EXO1, PARG, ABLIM2, ABCC9, FAM168A, DUSP4, PDZRN4, GALNT12, RASSF6, AXDND1, SDC2, ARHGAP24, PKN3, LAMTOR3, EIF3L, NUP155, TBC1D30, FABP2, LRRTM4, MEGF11, ERH, RHOT1, UGGT1, PRMT9, HPSE, NHSL3, STX1A, CIBAR1, GTF3C2, MED31, ACOT2, UBR3, RNF220, PNOC, BRMS1L, NSD3, ROR1, TTLL11, NECAP1, CMIP, FABP9, ZBTB20, RARB, WRN, N4BP1, HERC3, CUX1, CDADC1, VPS52, MBD2, RPL36AL, LSM6, FGF2, TANGO6, ALPK1, RAB3D, CDS1, FBXO34, DNAH8, TRAM2, LRBA, RP1, ESRP1, NFYB, CDK14, GIGYF2, ABAT, ASIC5, PAX9, CUX2, ACAP2, TCF20, CCDC175, GUCA1A, INTU, ASB2, LOXL2, TRIM37, BICD1, SENP1, ADAM12, SCLT1, BCL11B, PLOD1, HOOK2, TBC1D5, PDILT, KCND2, PC, MRPL1, EAPP, FLRT2, FAM177A1, B3GAT1, ANXA6, TDRP, DDAH1, AK4, NPY5R, STK31, IPO8, IGF1R, VXN, DCDC1, BACE2, TTC29, TIFA, PCDH15, NBN, ABHD18, XKR9, ADCK1, BMP1, MAB21L2, GCH1, FBXO16, TXNDC16, FDFT1, MOB1B, SEL1L, NAF1, POU4F2, DEGS1, ZNF331, PLEKHF2, ETV1, ADGRG7, MPP7, CTTNBP2NL, SUSD1, SYNDIG1, SYS1, ZNF827, HPGDS, CLMN, TARM1, ZNF217, PPP2R3C, UGT3A2, TRMT5, GUCY1A1, VPS13B, PRPSAP2, INTS8, SLC23A2, GPR135, CSPP1, TRIQK, MTPAP, LMOD1, HELQ, SYT3, EXOSC9, ABL2, KIF2C, NIN, KIF13B, DCHS2, SOCS5, ARHGEF11, DOCK8, SDR16C5, ZNF410, IRF2BPL, PRDM5, FBXO27, TTC39B, PTK2, ACOT6, SLC4A7, GFPT1, ADH5, RAB2A, SLC7A11, CYP2U1, DPYD, CFDP1, HECW1, ST3GAL3, PCCB, VPS37D, PPM1K, NPY1R, TMED8, UTS2, HEY1, LARP7, GMFB, TRIM50, GNE, RAB40B, BAZ1A, SLC10A5, LIMK2, ALDH5A1, PIN4, ARHGEF38, CFAP418, FYB1, OSGIN2, PAPLN, MTCP1, SLC10A7, LRRC10, TTPA, MYH11, ANKRD54, SDCBP, XNDC1N, ALDH6A1, PELI2, PDLIM2, RALYL, NPC1L1, NDST4, ARFGEF1, GALNTL5, ENTPD4, ROBO2, PER3, GOLGA5, COX7A2L, PRKCA, C16orf95, SPP1, ZDHHC14, PDSS1, TIMM9, TMEM134, IL15, CHD7, ACBD7, PTH2R, RTN1, EGF, PPP4R3A, POLE2, RPH3A, STAR, GSC, SMARCA1, SRP54, MEDAG, DBT, BEGAIN, APBA1, ACTN1, SLC9B2, TMA16, SEC23A, ADGRL2, SNRK, ASTN2, PPM1H, FXR2, ARSJ, RORB, WDR59, DMAC2L, APPBP2, GSTCD, CIPC, LZTS1, DACT1, ZNF121, ASIP, RHOBTB2, SGIP1, FZD3, GMEB2, CSNK1E, MCUB, ZFYVE1, LTBP1, KMT2C, WWP1, NKX6-3, CDK5RAP1, CCNE2, HOOK3, SAV1, CUL2, PAPSS1, GDF6, SLC39A11, COX16, TKTL2, BUD13, PLEK2, LRRC59, PRELID2, AIMP1, LGMN, DIAPH2, PLEKHH1, ADAMDEC1, PRKAR1B, FOS, FRY, FBXL20, ADAM20, SFTPC, ANAPC10, WDR25, MYO9A, CDH17, GYPB, PABPC4L, NPM2, TBPL2, FKBP6, KIAA1958, ZNF224, JADE1, ENPEP, RIBC2, ZC2HC1C, ZCWPW1, NDNF, NDUFB1, VPS35L, ASPH, PPA2, RIN3, ISM2, RC3H2, TOGARAM1, EGLN3, DTNB, STX8, TMEM68, SMARCA5, ADAM32, KLHDC2, BBS12, GRM1, ELP3, SUPT6H, SLC26A7, TIAM1, DDHD1, SIK3, HHIPL1, NTN1, SASH1, METTL3, TMOD3, MSH6, ACTG2, KIF26B, TPMT, R3HCC1, ZNF613, JPH1, PRKRIP1, TMEM64, ATG7, MTO1, SDCCAG8, NPAS3, TMCC1, RIPOR3, INIP, RNF170, WWP2, BUD23, NDUFA12, DNAAF10, CLDN4, CDC42BPB, SNX8, COPZ2, SYNE3, USP48, RNF149, GNS, MTMR3, TRPA1, SPATA17, RBM4, IFT43, GAD2, METTL27, SHISA9, PGF, TMEM50A, DCTN6, PDE10A, FUT8, DMC1, PLPBP, ARFGEF2, ZFAND3, SCOC, HGSNAT, DTX2, ARHGAP18, ARHGAP10, ADAM28, SCP2, CDC50B, SYNDIG1L, TMEM184C, TTC28, GSN, ADIPOQ, TMEM154, PTPN13, GLIS2, TENM2, ANTXR1, DIO3, ROR2, MYO7B, PDE5A, HMBOX1, BDKRB2, MMRN1, SERPINA12, ZNF839, SORCS2, EFHD1, MYH9, DCAF5, F13A1, PPM1D, VASH1, BLOC1S5, BRCC3, RIPK2, ZNF7, ATF1, DDX24, ARL6IP6, CACNA1D, HMOX1, CSNK2A1, SLC30A10, ARHGEF4, LIN7A, CAMTA1, ACYP1, PTGDR, ERC2, RHCE, C1orf21, ENPP1, C14orf39, SLC10A6, CSGALNACT1, CAMLG, OSGEP, DACH2, FMN1, AGBL4, ARRDC1, RABEP2, RAVER2, GTF2E2, PLA2G1B, GRIA4, PLEKHB2, SNX24, NDUFB9, CHRNA6, ERO1A, RGS22, ITK, ZCCHC7, RDX, PPP2CB, PEX2, CACNG4, PPP1R16B, XKR4, ZDHHC22, RAB33B, TPD52, CHURC1, NRXN1, SNCA, SAMD4A, FGF17, PLPP5, RAPGEF2, ZC3H14, GRHL1, MEGF8, PITX2, STYX, CCAR2, OTX2, ARSF, NOXRED1, DNAJB14, VAV3, PIKFYVE, DDHD2, IDO1, TOR1AIP1, SDHAF2, GPAT3, CYB5R3, DSPP, DAB2IP, MAP3K15, COG5, CLDN3, PPL, PANK1, RRS1, FRMD4B, FBXO42, STRC, SIX6, MYBL1, ASH1L, HERC1, BSDC1, ATG14, UNC79, ATP8B1, ANKRD65, STC1, SBSPON, TMED10, SLK, EPN2, SLC7A13, RBAK-RBAKDN, STPG2, BLTP3B, TIGD4, CA10, HTRA4, GGH, CPSF2, VPS13D, B4GALT6, MMD2, SUSD6, CLMB, FAM161B, ATXN1, SYT16, KCNIP4, MPV17L, AKAP6, ENAH, RAB6A, CDC45, WDFY3, CDK12, NCOA6, TMEM38B, MAP3K13, COQ6, MYH14, ARMH4, TNFRSF10C, FSIP1, CLDN11, PLEKHG3, XRN1, SLC35F1, ATP5MGL, MAP3K9, CHMP4C, CORO7, USP7, DNAH12, HEATR5B, SFSWAP, BAG4, CLEC17A, NPIPA5, ATP6V1H, EMC8, LEF1, PTPRM, ADAP2, NRXN3, ZCCHC2, BHLHE22, BBS7, KIF9, DNAH6, SERPINA11, PRKDC, SLC28A1, PSD3, SEC24B, CPNE3, ABCC1, VCPIP1, FAM163A, QKI, LAMC2, LAMA1, SLC4A8, AZIN1, RMDN1, SPTSSA, UNC5D, ST6GALNAC3, DHX57, PSMA6, NLRP3, BRK1, GRM5, RTL1, NRG2, UBR4, TDO2, SEC24A, DCAF4L2, TACC1, HUS1, DSTYK, DNAJC5B, PNMA2, IFI27, GATAD2A, EPS15L1, XYLT1, C1orf141, NRDE2, CYRIB, PLK4, KCNH7, ZFP64, LTBP2, TBC1D2, DDX3Y, SPECC1, HOMER2, SARAF, TMX1, WAPL, GRID2, ST13, PRKCH, VDAC3, NUMB, ZNF703, GRIP1, LRAT, PRIMA1, ZNF706, GOT1L1, RSPH3, UBAC1, CPNE8, FHIT, BACE1, GLRA2, SNAPC1, FUNDC2, TAPT1, COPS5, DOK5, FSBP, ANKS1B, PKD1L1, SPMAP2L, DTL, MAGT1, DYNC1H1, HSCB, ZNF717, JKAMP, FNTA, CLU, MCMDC2, CLNS1A, ZNF335, ERICH2, TTC3, RALGAPA1, PPP3CA, SYN3, QDPR, GLRX5, ZBTB1, SMIM19, PHACTR1, SLC20A2, DGKG, RGS20, VPS26A, OCIAD1, DMTN, ABTB1, BMERB1, TTC38, TNFRSF10D, PI15, RBSN, SNX6, TGIF2-RAB5IF, MEI4, WDR89, GSKIP, STK3, ZFHX3, GARIN3, ABHD12, NPIPA6, RNF150, MPHOSPH6, NOMO3, RPS4X, ALKAL1, BDKRB1, CHN2, NRG1, SORBS1, PHLPP1, SLC25A21, CECR2, EPS8L2, CRTC1, CD2AP, APBB2, BCKDHB, ADGRL3, RBM14-RBM4, ASXL1, ICA1L, MND1, DAAM1, ATF7-NPFF, TMEM41B, PSMG2, TTC6, SHOC1, LHFPL4, KTN1, PYURF, CLASP1, RNF175, AK7, IFFO1, CXorf58, LGR4, CCDC12, DHTKD1, SKP1, SUGCT, KDSR, CALB1, CARD14, TCF12, NCOA2, CBL, ARHGAP12, DAB1, HYPK, DNM3, ABTB2, SIN3A, CCDC18, LYPLA1, MAN2A1, MAML3, DLGAP5, C4orf51, HNF4G, TSG101, RHOJ, FGF14, ERI3, PYGL, SLC7A14, BATF, TAOK1, POLR3D, ADGRG6, PTPRU, MGAT5, ATP2C2, C4orf54, DRC10, DICER1, FMNL3, MTDH, ATF7, PSMD7, CEP295NL, LHFPL3, PACS1, TJP1, SLC44A2, ARLN, SLC41A2, PRKN, TBC1D9, SGK3, DLEU7, SCARA5, TMEM229B, LRRC20, MAX, CACNA1A, ABCD3, NAV3, ASAP1, WDHD1, EIF4E, DPY19L3, CMTM4, KLF8, PSMC1, YY1, CLIP1, CA2, MCM9, NPNT, ENPP2, BCO1, KANSL1, NINL, TMEM135, TIGD2, STARD13, MGARP, OSTC, OTUD6B, CPQ, ARF6, C4orf17, ERBB4, MAPRE2, ANKS3, EMCN, SLC25A29, RFX2, UTP4, OSBPL10, PTPN21, SULF1, FBXW7, RNF125, INVS, TGIF2, RPL30, XPO5, KLHL18, RNGTT, CEP135, EYA2, XPO7, COX19, CDHR2, NUP107, DNM2, VCPKMT, UNC5C, SNAI2, HSD17B13, NTN4, NDST3, SFRP1, STMN4, NTM, OSBPL1A, UCP1, MARVELD2, RRM2B, STOX2, DPP4, MPHOSPH9, KIAA1671, PMP2, MACROD2, URGCP-MRPS24, BLTP1, GAB1, RGS17, TRIM74, CLEC14A, KLHL8, BRIP1, TVP23A, TLR2, PCNX1, INTS12, MYLK3, LARS2, FREM3, ADH1B, UTP6, MRPL48, PDLIM3, LEPROTL1, DNAJC16, LBP, HDAC9, CEBPD, CRMP1, NEK9, ABHD12B, STAG1, ACACB, AGR2, AFG1L, GOLGA7, PTK2B, RUFY1, DNAL1, TCEA1, CACNG3, DNMT3A, CNGB3, PCDH10, REELD1, SPMIP2, GLRB, FBXW4, DOCK1, CYP4X1, PRKAG2, TRHDE, LNP1, GPR68, SETD3, CPAMD8, AMN, SLC35D2, MLXIPL, TDP1, HSD17B11, TPD52L1, PPEF2, TUT7, SSTR1, CDKL1, HEATR4, GPATCH8, FSCB, ANXA4, DDX59, CPNE7, HDAC5, ETFDH, SPATA7, PXDNL, ADH1A, ZMYM1, MIPOL1, GYPA, CYP20A1, FRMD6, FNTB, FGFR1, CFAP251, WDR20, TRAF3, COMMD5, ERI2, UBXN2B, ERLIN2, TIAM2, LGALS3, CTRC, ZNF284, NELFA, SLC16A7, EPHX2, ZNF704, PLEKHA7, BACH1, NYX, TMEM65, ABCD4, KLC1, SP140, ARG2, PLEKHA2, USH2A, TRAPPC6B, SGMS2, LRRC9, FAM241A, IFI27L1, TGS1, THSD7A, PSMD12, ZNF586, MRPL22, SEC24D, RAD51C, L3HYPDH, SLC35F3, GEMIN8, PIK3R4, ANKRD46, LGI3, HR, KIAA1328, GNG2, IDO2, DNAAF9, SMAD1, NOD1, PON2, CENPE, FAM181A, PARL, ASIC2, ARID4B, ADAM18, METTL14, ZFAND1, FAM13A, SPRY1, MEAF6, INPP5B, SLC39A14, RNF103-CHMP3, PTPRR, NAA30, SH2D3C, CDH13, KLHDC1, FGB, MTFR1, LRRC4C, FAM186A, MATN2, CDH3, OSBPL6, LSM7, PARD3, FRMD5, ARSG, MARCHF1, GRIA2, SMYD4, RBPMS, EHMT1, CORO7-PAM16, CCDC170, SLF1, CHUK, CATSPER2, GUCY2C, CREB3L1, HIF1AN, GPHN, GEMIN2, BMP2K, CBFA2T2, VIPAS39, VRK1, POP1, LYLDT1, RCOR1, SMOC1, ME1, SPTLC2, ABCE1, JMJD1C, BBX, MOAP1, CHMP3, EEF2K, TRAFD1, SMIM43, RRH, LRRC23, HIPK2, PIEZO1, HEATR1, NEDD9, CPM, CDH26, ARMC1, SPCS1, NGEF, RERE, LYN, LSR, PLAT, NPLOC4, ASH2L, CA1, TMEM144, IFT56, FHIP2B, MIA2, PEX7, KIF3B, CCDC81, HADH, SUN1, LETM2, ASAH1, ENKUR, RPN1, SLC24A4, APTX, NKAIN3, CLTA, CFAP97, MGAT2, MCIDAS, FGD6, SLIRP, TECR, GCAT, MAK16, ABL1, BDH2, RNF19A, TMTC2, GMFG, PNN, SYNJ2BP, PHC3, PSMD11, KCTD7, CDCA2, CEP164, PLA2G12A, LRRCC1, IMPA1, FCHO2, SLCO5A1, GPBP1, GLYAT, MMS22L, NR4A3, CRH, FHDC1, PNMA1, ADH6, ASAP2, SERPINA10, INPP4B, GLYR1, DZIP3, UBE2W, NR3C2, ZNF627, TSHZ2, TSC2, PDHA2, NUP188, ACOT1, HECTD2, SCNN1B, GPX2, GAR1, KATNIP, ANK2, NDUFAF6, SWT1, DOCK5, UHMK1, OCA2, VWF, ELOC, CASP6, NF1, DERL2, AHI1, ADCK2, NOVA2, CTNNA1, USP53, POLR1B, GPNMB, ACMSD, MTTP, PROX2, PLAAT1, SNX31, CHD8, ESRRB, CDH23, SETD7, DPF3, PPFIBP1, GPRIN3, NEFM, STAG2, GALNTL6, CANX, GRK4, STON2, AREL1, NXPE1, MNMIP1, PTPRT, SHTN1, BRF2, ATXN2, NEK1, XG, HS6ST2, OR4N2, BLTP3A, DEUP1, PPP4R4, OTUD4, WDPCP, TBCD, VSX2, SNTB2, ZNF564, UQCC1, FAM151B, PRSS48, IL7, SLC6A16, EIF4EBP1, SEPTIN6, DDX1, SERPINA3, TSPYL5, LRRC74A, OCLN, CNOT10, ADAD1, CYP7A1, METTL16, MAP4, ZNF318, NCKAP1, STK32B, GRID1, CNMD, EDNRA, ADAMTS6, FBXO36, STRN3, MTHFD1, RDH10, EFL1, BICRA, FGL1, L2HGDH, CC2D2A, PAG1, DGKB, CENPI, INSR, BBOF1, PTPDC1, PTPRK, PTPRO, PDZD2, TMCO1, SERPINA1, SFRP2, ZER1, TEX15, PDE4D, MANBA, DRD3, KCTD9, KLHL15, KDM4A, NEMF, CEP20, XIRP2, AQR, TRIM55, SETD1A, ZFYVE26, ANKRD9, PBX3, PRPF39, RAD51B, DLK1, METAP1, AIPL1, ATP9B, ALK, PDPN, VIT, ADCY4, TGFB3, PCM1, CHMP7, ZNF93, RSRP1, IARS2, NKX2-8, TRIM9, RPS29, ALG11, EPCAM, HSP90AA1, PNKD, OTUB2, AP3M2, SMAP2, PLCB1, ARL8B, MBTD1, ABHD11, FABP12, DORIP1, DKK4, PPP1R42, CATSPERB, ESRRG, NDRG1, PGC, ZNF783, RAPGEF6, PLEKHD1, ST6GALNAC5, ELOVL6, IFNGR2, AFF1, RPL34, NFKB1, LDLRAD3, ACYP2, MAPK1IP1L, C1orf185, KCNU1, SYMPK, DNAAF2, ABCC4, SIGLECL1, GSAP, MAD2L1, LRFN5, ADRA1A, MAML2, NOAZFP, GNAL, ATL1, MIS18BP1, PDK3, MYT1L, MGAT4D, COL25A1, REEP1, ATP2B2, COQ2, EBF2, TP53TG5, R3HDML, NUDC, DYM, ADAMTS16, BANK1, PDS5A, ATG2B, IQGAP2, PDSS2, ZNF333, PDLIM5, UBE2D3, RAPGEF5, FTO, VRTN, MALT1, CYP46A1, TGFB2, ODF2, ZBTB44, MEIOSIN, ADAM9, TRIP11, MMAA, WNT3, CHD9, LITAF, EXOC4, SORCS1, PLEKHM2, SCARA3, ACTR10, SLC10A1, FNBP1, DKK2, MYBPC1, CA8, NSMAF, RNF122, ERCC2, CHD1, SNX30, TCL1B, ZMYM5, KLF17, DLGAP1, NFIB, SNTG1, ZNF223, ATF7IP2, TMPRSS15, TRPC3, THSD7B, NPC2, IL1RAPL1, BMP4, ABCG2, MGST2, BMPR1B, EMID1, MNAT1, HERC5, ADAP1, SERPINA5, YLPM1, ATOH1, MAP3K2, NUGGC, MYO1E, NUDT9, SDK2, RPS6KL1, GPR15LG, PPP3CC, MARK3, LARP1B, IFTAP, CA13, CCDC177, TOR1AIP2, SERPINA4, GFI1B, PRSS55, NAALADL2, CHCHD7, MRPL15, MYOZ2, LPL, H2AZ1, TENM3, ELMOD2, DLG2, ATF7IP, PENK, ZBTB10, DIABLO, IRAK3, G3BP2, BPNT2, CA3, AHCYL2, GRK7, TTI2, MORN5, RBPJ, SIRT2, LRIT3, ESR2, KDM4C, TXNDC5, TMEM260, GARIN2, REEP4, C14orf132, SLC39A10, PCSK5, MLH3, STMN2, DEPDC4, SLC6A2, FNIP2, CALN1, ITCH, NPC1, ZNF138, DENND1A, PABPC1, CNIH1, CISD2, BNIP3L, EIF2B2, SLC25A20, CATSPERT, GDAP1, TCIM, DLST, LACTB2, NPY2R, SLC39A8, STK35, COL15A1, NUP210L, EML5, TNIP3, LSAMP, GTF2A1, TTC9, NKX2-6, FABP5, GUCY1B1, SRPK1, ANXA5, ZC3H7B, PGRMC2, KCNT2, TMEM51, ADGRA2, SMARCA4, DCAF4, TRAM1L1, CSRNP3, SNRPC, LAMA3, ARHGAP40, RGS6, UEVLD, ZW10, GALNT17, ZNF609, MYO10, MRPS28, PCLO, SNW1, SPACA7, ZNF777, RELL1, FABP4, TRAM1, PRKX, MSC, SYNPO2, USP31, ZGPAT, NDUFC1, TMEM50B, JAG2, CDHR3, CFL2, MBIP, ENTREP2, RAB1A, SMARCAD1, TMEM270, DRAXIN, RBM12B, IGSF10, ARMH3, STIL, CCNYL1, SEC14L5, CLTCL1, TP53INP1, CGRRF1, DGLUCY, PBRM1, ATPAF2, DPY19L4, SERPINA6, PHTF1, COX8C, AMBRA1, EXTL3, PKIA, PSEN1, NID2, GSTZ1, EML1, EDIL3, NGB, CFI, PSMC6, CPT1A, SLC22A8, RAB11FIP1, ANO2, UGT2A3, RBFOX1, BAZ1B, FSTL5, RAB4B, ATP10B, RXFP1, CHRNA2, UBE2Z, HERC6, CNST, MAGI2, MTRES1, ITGB7, PALS1, ZFYVE28, NKX3-1, SMIM7, VTI1B, DIO2, GPC6, GINS4, DNAAF4, MDGA2, NAA15, PCMTD1, ATP6V0A4, RAD54B, EEA1, PLSCR2, ANGEL1, AP1AR, ZNF420, DNAAF5, OXSR1, GREB1, JAM3, NPIPA7, RPS6KA5, MMP16, INTS10, SRGN, C8orf58, MLLT10, CTNNA3, ABRAXAS1, SYT2, KAT6A, POMZP3, YIPF5, E2F5, CACNB2, AKAP5, PCNX4, RABGEF1, EVC, RPL7, CARD19, C18orf63, PPHLN1, UGT8, CTSO, WARS1, SIL1, CLXN, TMEM150C, AMN1, CCNA2, PHF6, SNX16, NRG3, PSKH2, C10orf90, MAP9, RINL, IL1RAPL2, SPESP1, ZNF454, CCDC198, LSM1, MAPK10, RSU1, RTRAF, MYPOP, RTTN, TEX14, MARF1, ACTR6, TCL1A, SNRNP40, SLC25A37, SBDS, CCNK, FRS3, RPS3A, CRISPLD1, ADD2, VWA3B, SPAG1, PRKAR2A, FOXA1, USP34, SYTL3, UBN2, IL2, INTS9, EYA1, HIF1A, MCM4, PLAUR, PNLIP, GALNT16, TYW1, MSL2, PSMA3, FMN2, DHRS7, DNAJC22, SBF2, ERG28, TSPAN16, YTHDF3, MXRA7, DENND1B, ATP6V1D, SIPA1L1, SLC25A47, NKX2-1, ATXN3, PRTG, TET2, DPYSL2, DNAH9, ZNF529, JDP2, LRRN2, TCF25, SLC9B1, KLHL28, ANKRD12, APBB1IP, TCF24, MGA, ELF2, TRIM48, VTA1, NKX6-1, RXRA, OSR2, TC2N, USP38, CHAF1A, ZNF155, PSKH1, PPP2R5C, NLRC4, LNX1, NCALD, SKAP2, SLC28A3, DUSP26, NAT2, PPID, ZNF212, UBR5, PPIC, IRAG2, POFUT3, MAGI1, PTPN9, ZSWIM6, CNTNAP2, ALPK2, FBXO43, PDE7A, FERMT2, EXOC5, MAP4K5, TNFRSF9, ZC2HC1A, AP2B1, UPK3B, CCDC25, NEUROG2, PRSS12, PAK2, PRKCB, PDE7B, ALKBH1, IKBKB, PECR, CELA1, ZNF490, FAM110B, EXT1, RABGAP1L, UPF1, TTC8, CDH18, PEX5L, PLAC1, ARFIP1, PLAG1, C8orf88, CINP, ODF1, TSPAN5, GASK1B, LRGUK, UQCRB, CHRNB3, MED16, ADAMTS14, RDH11, RBM25, LY96, CEP112, MTHFD1L, SCTR, LPP, DRC3, FAM222B, SPAG9, ZNF584, PGCKA1, HSPA2, CHAC1, CHL1, GATB, VPS37B, DOK2, TBC1D15, FBLN5, EIF4G3, SEMA3E, HSPA4L, RB1CC1, KCNK10, YEATS2, MIA3, EBNA1BP2, FGG, CPA6, PIGY, RBFOX2, AHSA1, THADA, MCMBP, RDH12, ADGRB3, ANKRD13C, KCNH5, TSHR, PIBF1, SLC39A9, ITPK1, HCRTR1, ERBIN, SH3D19, COX6C, UBE2V2, XKR6, GDE1, NUDCD1, SEMA4A, NUP210, PPP2R2A, VIRMA, EVL, NIPAL2, SIAH3, ISCA2, ADH4, YWHAZ, GSR, NISCH, FANCM, BIN3, ATP6V1B2, KIAA1217, GPAT4, TMEM248, ATOSA, KCNS2, TMEM70, BCL7B, ADH7, GRB7, WWC1, CLIP2, AFG2A, CCDC85C, PATJ, MTSS1, ST8SIA2, SORBS3, C4orf33, SUPT3H, PTGER2, ABCG1, BUB1B, LRRC69, EDEM2, ARHGAP29, CNTN4, AUTS2, EP300, SSH2, PHEX, ST18, OPRK1, SIX4, SLC8A3, RAD54L2, GAPVD1, KCNMB2, TBL2, TMEM131L, FKBP3, CEP76, AP5M1, MAPK1, KIAA0586, DOCK11, PIGH, THAP1, CYP7B1, ZFHX4, BFAR, GPT2, SNX29, TNFRSF10A, DAW1, EXD2, KATNBL1, SAMD15, ANK1, SELENON, CSMD1, FBXL7, CRY2, TMEM11, ACOT4, POM121, CBFA2T3, ADRB3, FCF1, ZBTB25, PSPC1, TLCD4, NDE1, MIDEAS, SHANK1, MYOCD, ABCC6, GINS1, KLF10, TTC7B, SH2B1, NFE2, SLC35D4, DECR1, NFKBIA, KAT2B, DNAJC3, OPCML, TTLL6, MYO1D, PLRG1, HPD, HGF, DDIT4L, SLC18A1, PARN, SMIM18, SIPA1L3, SIN3B, TBXAS1, PLTP, ANAPC5, NFS1, FOXN3, IBSP, LIN28B, SHQ1, TERF1, TIMP2, SIX1, CAMK2A, RPL10L, IL23R, RIDA, DNAI2, SH2D4A, ZNF395, CHGA, PIP4P2, PREX2, RBMS3, SENP7, MED13, SPO11, PPDPFL, POLR2K, PCDH18, PHF20, TACR3, ADAMTS9, TNFRSF10B, PURG, IFI27L2, UBE4B, ITSN1, NAT1, WNK3, PAPOLA, PPM1A, RPS20, ERBB3, PKD2, UBE2Q2, BRCA2, EGR3, CNTLN, PDZD9, SNX25, LRR1, WWOX, FAT4, CAMK1D, SIRT1, ZMAT4, USP14, SOCS4, NPAS1, GNRH1, C11orf65, LUC7L, PODXL, LYSET, TRIM35, SLC5A10, SPIRE1, TLCD4-RWDD3, ZZEF1, ZFP36L1, RUNX1T1, ZGRF1, KIF6, PITPNC1, ITGBL1, TMEM38A, JUP, SPARCL1, FBXO17, LRP10, CHURC1-FNTB, PARP15
